Paper: PMC3579892 (part 1 of 5)
Gene lists read by software from the paper's tables and supplementary files (Rummagene). Names were converted to human gene symbols, whatever the organism studied; row order is not kept.

Column: pone.0056823.s008.xlsx-Basal_Low_vs_Others-Gene
Caption: the association of all genes in the dataset with tumor subtype are provided in **Table S1**  Differentially Expressed Genes in the Expression Subtypes. The R package samr was used to identify genes that were differentially expressed when each subtype was compared to all other subtypes combined based on an FDR threshold of q = .01.(XLSX)  Click here for additional data file
Genes (1932): TBC1D8, CDK5RAP3, DUT, JCHAIN, PHYHD1, C7, GGA2, SMO, GLCCI1, GPX4, SERF2, DCAF11, CHAF1A, ITM2A, ST8SIA4, ZNF594, CAND2, ACADS, PLAC8, TSPYL5, ERO1B, RARRES1, TXNDC5, CGGBP1, ESPNL, WNT5B, ABR, MYO18B, VCAM1, NAGA, PAX6, ACTR1B, CHRM2, LTK, CYP27A1, SLC45A4, TMC8, NUPR1, ZNF540, CYFIP2, LUC7L2, HNMT, AMER1, HOXB4, MBTPS1, ARAP3, GSTM4, PSMF1, ALDH6A1, SFRP4, PHIP, CHRM3, ACACB, LIMD2, APBB1IP, ARSG, RBM10, N4BP2L1, GOLPH3L, GGT7, DET1, KCNS3, MAGED1, PTPN18, ZBED3, ZNF582, PRKD1, ZNF853, EPC2, TTLL3, ARHGAP6, ZNF189, AKAP7, RAC3, ISCU, PCOLCE, BAHCC1, KHDRBS3, MESP1, LARGE1, CNPY2, GSTA1, TRIM50, ALDOC, BCAS3, CCDC110, SLC43A1, BTC, MRAS, COLGALT2, HHAT, CACNA2D4, MCCC1, SSR4, PON3, NHLRC3, NTNG2, ZNF639, SORBS1, GARIN1B, NR3C2, CA11, MEST, RUBCNL, USPL1, LTBP4, EFCAB7, MRM1, SYNC, NECAB1, LTBP3, RBM12B, CA3, TXNDC15, MRPL55, PIK3R3, EPHX1, SLC38A10, RIBC2, PDE8B, ELP6, DCP1A, SARAF, TMEM216, REX1BD, DNAI7, PM20D2, CEP112, PRAF2, FHIT, TLR5, SLC25A19, ZCCHC3, LYRM9, DUSP26, SNRPN, WIPF1, TMEM163, FAM153A, ABCA7, ZNF334, DDC, PRRT2, MAP6, PPOX, IFT22, ZFP82, GPR18, UNG, AGO1, IKZF1, SPIB, GNE, GSTM5, CBLN2, LZTR1, ME3, VWDE, TSNAXIP1, RDH5, ENO2, PRAME, TGFBR3, CXCR3, KAT8, ZNF124, ADD2, CASD1, YY1AP1, EID2B, ARMCX6, MGAT4A, JAM2, LIG1, SLC35F1, COA5, MRPL33, PLPP7, TRIM2, DAGLA, ADD3, LMO2, KEL, DENND4A, SULF1, RASL10A, CX3CR1, TSPAN8, IGLL1, CCDC181, BARD1, SMIM7, JADE1, ITGBL1, FGFBP3, ZFPM2, IGSF11, CRYBB1, DIS3L, CLDN8, TCF15, ANKS3, RETREG2, CREBL2, ZFP2, PALM, EMID1, RPP25, SIM2, STK32B, PLAGL1, SEC62, ZNF610, ASPA, FREM1, CFAP410, MTUS1, ROPN1B, A1BG, FAM227B, NT5M, FMNL1, MPC2, WIF1, DNAJC12, ZSCAN9, ABHD1, EPHB1, TRIM8, GPRASP2, TOP2B, PGAP3, GATD3, KHDRBS2, HPS4, ISOC1, DPP7, FCHO1, SMARCD3, INTS6L, KCNN3, NAP1L2, PCM1, SLC26A11, RAB40B, GABRP, RSRP1, COCH, VSIG10, PLP1, ZBTB20, FAM13A, SMCO4, TBC1D5, USP54, NEURL1, PLCE1, DGKG, TXNIP, CTSF, THBS4, ZNF577, TMEM59L, ZNF701, MTERF2, PAQR8, NUCB2, PNMA8A, SPATA20, TPO, TMEM108, ZNF566, GHRL, CD22, TUBGCP6, TMEM71, DPT, ZNF444, MYO15B, XYLT2, RBPMS, SAP30, EIF2AK3, SCGB2A1, CYSTM1, ATP8A1, SLC10A4, RIPOR2, WFDC2, NDN, SYT17, NDUFB11, CCR2, SLC2A3, AS3MT, STXBP6, ERICH5, SV2A, GDF10, ENTPD6, SNURF, ITGA4, ZNF142, TRRAP, ZNF208, CEP68, CHEK2, KCNH8, ATP1B1, TRAPPC6A, SNTB1, PRTFDC1, IQGAP2, BMP6, MTARC2, RAB6B, PLPPR1, SLC27A1, MAOB, CTDSP1, RPS19, JUP, GIGYF1, GPC3, PROCA1, SOX5, CFD, DIAPH2, ABCC9, GPSM3, TBC1D31, ESPL1, RGL3, ISOC2, GREM2, NPM2, RIC3, ABHD11, GLB1L, FAM171A1, NSL1, CHDH, LRIG1, COQ10A, CENPM, DGCR6, ACTG2, KIAA1549, CD28, AIP, FAAP100, RNASEL, DCAF7, NAT9, POTEB, TMEM260, TSPEAR, ZNF439, BNC2, RCN1, ARMCX1, TAF6, ARMCX2, GPRC5B, CD63, PTCHD1, ISYNA1, MEPCE, C3orf18, THRA, KIF27, DGLUCY, TCF3, PTP4A3, ADAM23, ETV1, TSPAN6, ICAM4, SERHL2, ANKK1, UBL3, SULT1A1, KHK, CLGN, KRCC1, NPR2, TRIM45, FOXJ1, ZNF141, HHEX, MLC1, AMOT, TBC1D10C, TARBP1, USE1, TMEM47, SGCE, TBL1Y, CFP, GAMT, GUCY1B1, H2BW2, IRF2BP1, ZNF689, ORAI2, LRRC34, STEAP2, TBC1D9, SLC5A6, PEX1, NDNF, LSAMP, PDZRN4, PARP15, VOPP1, PDZD7, LZTS1, SMAD4, ACO2, SETD5, ZNF830, AOC3, AKAP1, TMEM74B, ZNF672, VWCE, TESPA1, BEST3, KAT7, USP39, DTNA, MUC4, POU2F1, WNK2, ASB3, GPC4, MRAP2, ZNF84, CXCL12, TDRD3, ESRRG, ACTA2, PLLP, PHYHIPL, ABCA3, TNNC2, BEND5, RAD51D, UCHL1, TSPAN12, ZNF287, CD247, EIF4ENIF1, PHF8, UTRN, APOBEC3H, PACSIN1, ELMO1, GPX7, SLC25A38, TMX4, CCDC28A, PKD2, APBA2, CADPS2, ENTREP1, CLDN3, LAMB2, ADORA2A, SELP, STOX2, RAI2, HOXB13, REPS2, BEX2, SSBP4, EZH2, MEX3A, ODAD4, TRIM52, RAX2, ADGRG2, ZBTB18, ETV5, SELENOK, SLC6A4, GLS2, GPR35, CREB3L4, IGSF10, ZNF626, TCEAL8, SENP6, EGR1, PHF10, ZDHHC4, EPB41L2, HAND2, ACSM5, SCG2, TLX2, SOX12, TRAF3IP3, PPARGC1A, CLIC6, TNRC6B, PCDHB13, FBLN1, PRDM16, FAM90A1, LPIN1, ST6GAL2, SOSTDC1, PDE1A, NUDT10, SLC40A1, IL10RA, ST3GAL1, BAZ1B, PIM2, KAT6A, FUT8, ADCY5, TRPV2, MEIS2, EIF2B5, GEM, GSTA3, PAN3, BHLHE22, CHERP, SLITRK4, PCP2, SVEP1, LRRC37A3, PARP4, STRBP, MYBPC1, ITPKA, PTCH1, YJU2B, TBCD, CD53, ELAVL1, SLC2A10, ZBED4, NEO1, LRRC46, MAGEC1, HAUS8, PPP1R35, CCN5, P2RX4, BCHE, CADM1, KLHDC9, LEF1, TMEM270, CNMD, PRPSAP1, EID1, SUMO2, CBFA2T3, CPNE5, KIRREL2, COLQ, FAM221A, SPSB2, IKBKB, NFE2L2, EIF4A2, KIAA1328, BATF, ARHGAP26, TAPT1, NMUR1, PLAT, SCRG1, ATP6V1G2, TMOD1, LRRC37A2, ZFTRAF1, MTMR4, KCTD3, RHNO1, CLU, NTS, TMEM121, SLC38A11, PLK5, PCBP2, DRC8, ZNF564, ANGPT1, GTF3A, CEP70, LTB, GRB10, WWC3, GCHFR, CUX2, MTR, PCDHA5, MAGEH1, RFXAP, MTNAP1, CABIN1, COQ8A, SQSTM1, DHRS3, SERPINI2, AK7, SYNDIG1, FBXO24, ADAMTS13, MYO1A, TRPC3, NAP1L3, PPARG, ACADSB, SETMAR, ZBTB3, CASP3, CDKN2C, SPACA3, COL9A1, RERG, ZBTB10, ARHGAP4, HDX, HESX1, KNTC1, PIP4K2A, RHOBTB3, TYRP1, TRAK2, BANK1, NDUFAF3, GNMT, FSTL5, M6PR, PLPP3, RAB3IL1, ZNF92, TRIM59, SH2D1A, IL16, MYB, PCGF5, LCA5L, PFDN5, LYZ, BEND7, RAB42, PIP5K1B, H3C1, HPDL, APOBEC3D, MATCAP1, CLIP3, PUM2, CATSPERT, MGST3, KLF15, DAZAP2, KLHL3, ZNF275, SULT1A3, OTX1, PLAG1, FGF7, FAM47E, WDR6, ATM, IGFBP4, ZSCAN16, CACNB4, ART5, SMARCC2, PRR29, ZNF512, HMGB2, ZNF606, CNN1, PAN2, CLCN2, ERP29, RNASE4, LAX1, LYL1, MAGED2, ARNT2, ST6GAL1, TCIM, RABL2A, OGN, CIC, DENND5B, PNISR, HECW2, MRNIP, RECQL4, SHC2, AMY2B, ZNF546, JAKMIP3, MBD3, PPM1H, PCLO, TSPOAP1, MDK, DZIP3, ARHGAP24, SUSD3, DPYSL2, SLC25A23, TBC1D17, SELPLG, CIT, GLT8D1, ROBO2, CCDC7, CRTAP, SETDB2, FUZ, CCL19, ACTL6A, SERTAD4, PRSS21, ZDHHC11, GPD1L, SEMA6C, ATAD2B, SFI1, RNASET2, KLHL34, DNAJC19, PIM3, FES, SLC6A16, RBM6, RAD52, CH25H, BDH2, LGI2, DYRK4, ALCAM, SNX25, SMOC2, FOXA1, SLC51A, EMC10, TIAM2, WDCP, PTPRC, USH1C, CCDC77, FRY, ZMAT1, MUTYH, PDE4A, MAN2A2, CASKIN2, IFT38, TIMD4, CDK2, H3-3A, SMDT1, MGAT3, RCAN2, ZNF799, CCDC97, ADH1A, RIMKLA, KRT19, ANKAR, P2RY10, SAMD12, CCL17, POLR2H, C1QTNF3, DDO, RBPMS2, PLA1A, JTB, EXOC6, TMT1A, PSD3, CYTH1, SSBP2, CPT1C, SH3BGRL2, SMIM11, MYL5, TRAPPC9, ZSCAN26, ASTE1, TMEM156, CCDC150, HSPA1L, GNAZ, ZNF280A, GTF2I, MS4A1, NEB, USP11, DHX35, MAMDC4, HLF, COMMD3, SHISA3, L3MBTL4, C1GALT1C1, LRMDA, CCDC12, POPDC2, SH3BGR, PCDH20, PLEKHG1, KCNMB4, ACSS1, SEC14L4, LY86, SPIN3, CACNB1, OGG1, LRRCC1, SLC16A3, TTC28, FABP3, TEPSIN, KIT, PGPEP1, CHST9, NEXMIF, RBM11, SYTL4, CMTM8, CHRDL2, OBSCN, CHMP4A, PCDHA10, LRRC2, UCP2, LY75, PCDHA1, SH3BP5, APPBP2, CBS, TSPAN7, TRAPPC12, FOXF1, ADGRG5, SYCP2, ZNF738, TLR7, PHYH, ODAD3, ROM1, LIF, HERPUD1, ALDH1A1, YEATS2, PABPC1L, SULT1A2, SSTR2, TFPI, TTC3, BCL2, TTC21A, ARHGAP28, ICAM3, EXOC7, RASSF2, LRP3, COG2, MSH6, CTTNBP2, ORMDL1, CDH12, CHPT1, LOXL1, PIR, CNRIP1, GAP43, PIK3R1, CCR7, ZNF222, ACP6, PEX13, TMEM132C, GUSB, COLEC11, PARM1, C1orf54, TRAF1, IGFLR1, ARFGAP3, CAMK1, ZNF248, DACT3, MAFG, SLC25A4, PPP1R9A, SLC35G2, SHISA2, FBP1, SNCAIP, FAXC, BRSK1, DCLK1, WDR45B, TRIM56, TMEM8B, HOATZ, ZNF302, RARB, GSC, NDUFAF8, ZNRF1, ZNF596, GSPT2, EEPD1, SMARCA1, INPP5D, PI16, ACSM1, HOXB3, FZD1, IDH1, EFCAB6, PI4KA, CHST12, ARHGAP44, FANCL, TNFRSF18, SHOX2, KLKB1, BTNL9, CDKN1B, NR4A2, CLASRP, ZNF30, GCNT2, DISP1, SIX1, TIMP1, SLC35G5, FGFR1, GOLM2, PTH2R, PLEKHA6, MECOM, CBX6, EMILIN2, YBX2, WNK3, ZNF492, OBSL1, IFT80, ENPP1, CD9, PNMA3, TSPAN33, ABCA13, FAM174B, SATB1, PARD6A, SCAMP5, DENND11, SHC4, ZNF362, ZC2HC1C, ATP6V0E2, VPREB3, RPS27, ELAC1, EBF4, GNPAT, NR4A1, KCTD6, MACROD2, DLG2, SIMC1, ANP32A, TAS2R19, RASSF9, EGF, SRSF7, CCDC8, GPA33, CTDSP2, MGP, PLCB1, ZNF780A, TTC32, ABCA8, GSTA5, EPS8, CSK, TIA1, ALMS1, RNF125, CELF2, NFYB, NINJ1, IL2RG, LIPE, JAKMIP2, EYA2, IL21R, ENTPD4, MAP3K12, TSHZ2, SRPRB, ZNF550, JAK3, PDK4, TTC38, AKAP9, CEP350, MEIS1, TCF12, DUSP28, ZNF135, PTN, MEF2C, LRRN4CL, LRRC45, KCNE3, CCDC74B, STRC, CNR1, RECK, TRPV4, PRKX, ABI2, ZNF292, PTH1R, PRSS50, SPIN2B, ING3, DENND5A, KCNG3, RABEP2, DND1, ST8SIA1, SLC25A29, IFT27, ELANE, GALNT16, NUP210, CHCHD10, MYG1, ZCWPW1, CD5, DERL3, LAT, UBP1, KCNJ14, PBX1, TRAF5, SLCO3A1, HAX1, PRRT3, LYRM2, CPAP, SUSD6, KCNMB3, CILK1, PLD3, MTARC1, GPR19, B4GALT3, PPP1R16A, ZNF792, LCK, PRDM6, S100A4, SDC2, RBM23, LRRC37B, GABRB3, ITM2C, NES, TMEM231, DEPTOR, DRC9, CIART, PLA2G2A, ZNF667, IRX5, KDM3B, RBP5, CTCFL, SYNE1, CD38, TBX15, ITFG2, NTN4, SELL, FRAS1, CIRBP, ZMYM4, CBX7, DNASE2, SETDB1, PAGR1, DZIP1L, CILP, AGBL5, GABRG3, ZNF652, LONRF1, PLCL2, PCDHB7, DLEC1, PREB, RPRD2, SNAI3, TSPYL2, SCUBE2, TUB, PATZ1, ELAPOR1, UBD, TIMP4, TNIK, SNU13, NCR3, FAM149A, CAPS2, ACADL, PRKCB, WFIKKN1, CEP44, SPDYE3, PLEKHO1, GTF2IRD2, AMY1A, STOX1, RELB, TCTN1, SRSF12, CCDC121, ALOX5, SLC7A2, PASK, PILRA, ZMAT3, ARB2A, TMEM98, PLN, POMGNT2, BHMT, PYGO1, OLFML3, CHRFAM7A, DMGDH, HMGN5, ACTR3B, TRIM24, CHST7, GSN, CYP19A1, SERP2, HEY1, DENND1C, SLC9A8, P2RX5, ZNF443, CHD6, PTGR3, CALHM2, LCA5, SLC49A3, ANKRD44, TCL1A, DTX3, TMOD4, ZNF415, RILPL2, ZNF573, ENKD1, TLR4, TSTD2, CRHBP, ENPP5, NRCAM, GMFG, ZNF764, CYSLTR1, QTGAL, NEDD9, ZFP14, SOX4, SLC5A11, TMPRSS2, ARHGEF26, S1PR4, DGKD, RNF183, PTCD1, PDGFRL, ZNF280B, TNS2, ACSS3, PTPRCAP, FTL, DCHS1, TTC21B, RAB39B, FCRL5, FARP1, ITPRIPL1, PGGHG, KANSL3, NCOA1, ATP8B2, HEXIM2, ITPKB, UGT8, YPEL1, PVRIG, COP1, DTNBP1, CHST4, IL3RA, VPS35L, B3GNT7, PLEKHH2, KATNAL2, LRRC4, PYCR1, SAXO6, PCDHB2, PPCDC, HTR2A, KLF12, MBOAT1, ZIC1, RIMBP3C, RHOH, TMEM243, DHX9, RLN2, MFSD1, TCF4, SIDT1, XPC, CCDC191, SPRY2, NAPSA, SWT1, NRG2, IFT57, RGS5, TYMS, RPH3AL, C12orf57, SELENBP1, ASRGL1, KRT15, VGLL4, KLRG1, FERMT3, CGREF1, HSPB2, GPX2, FBXO15, MCF2L, BACH2, LAT2, TMC4, FAM184A, PARVG, MILR1, SLC4A11, IGF1, CHST14, DMTF1, PYCR2, ORAI3, C16orf89, ZNF709, GZMM, NUF2, SERPINI1, LRP1B, SMARCE1, VDAC3, TLR1, C11orf52, ANO5, AUTS2, MLLT11, FBL, MAP2K6, TLE2, CHADL, ANKRD36B, CDO1, QPCT, MYL6B, KIAA1191, IGFBP5, OFD1, HS3ST5, CAPS, ZNF507, ZNF136, PCDH19, P4HTM, RPRM, RSPO3, C2, RCN2, MICU3, ZNF568, MPC1, ARHGEF25, SLC4A4, SEMA3G, GSTM3, FRZB, TMCO4, MEGF8, AADAT, GASK1A, ZNF214, GPD1, ATP1A2, TPST1, ZG16B, RPL41, SLC24A1, ATP10A, TMTC4, EFHC2, FUCA1, BIN2, PDE6A, UPK1B, MAP1A, ICAM2, ZNF253, SVOPL, SYNE4, BEX5, RTL5, LXN, CLDN10, RASSF4, SPEF2, HVCN1, MAP4K1, POLDIP3, DYNC2I1, CD320, DHX30, POU2AF3, TMEM248, SOWAHA, RFXANK, NR2F2, CUEDC1, HSCB, SLC37A1, MYNN, TAMALIN, LGALS4, LRP6, POU6F1, PIERCE1, SCPEP1, AIF1, L3MBTL2, CNPY3, VARS2, NR1H3, IRF4, BEX4, LEAP2, CNNM3, BLOC1S1, C4A, RNF130, LGSN, PDE6B, NINL, CPEB1, LUC7L, CYP1B1, ZNF385D, TSPAN3, CLUL1, TMEM109, PRR4, ZNF580, SH3BGRL, CCDC28B, DNMT3A, ECSIT, HDAC6, TNRC6C, GATAD1, CALCB, GP2, GALNT5, HSH2D, NR2C2AP, FBXO21, KCNA2, PLCB4, BTBD8, POMC, EPDR1, KLRF1, EPCAM, CFTR, ARIH2, NIBAN3, TFRC, CPXM2, TYK2, ZNF521, XAGE5, SAT2, SPHK2, KRTCAP3, CPT1B, ZNF256, NENF, STK33, KAT6B, E2F6, ACVR2B, RASAL3, PAK3, NUDT16, ZNF862, ICA1, ZNF25, ABCC5, SLC1A1, PILRB, C1orf115, LONRF2, PTPN7, BPTF, PLPP2, GKAP1, STK36, FZD7, DNAAF11, ZNF678, ZNF559, SLC16A14, GYPC, SLAIN1, RBFOX1, CYP4V2, CKMT2, ZBED8, CLYBL, SGCG, POGZ, GNA14, GAB3, NCOR2, ID4, CA13, RNFT2, HPS3, DDT, CP, EPM2AIP1, SPIDR, ALX1, CAVIN2, TBL1X, CYP2S1, GULP1, PRRX1, PAK5, PLCL1, COL9A2, CEP19, SESTD1, RCSD1, VCAN, RAVER2, MYOM1, CASP9, MST1, RGS16, POU2AF1, MED9, LRRK2, GCSAM, ZNF671, MGST1, GSTM1, ATP2A3, CAMK2B, SFMBT1, CCNB1IP1, SCN1A, KLF2, KBTBD3, DHX40, RAB37, ARHGEF9, SEMA3D, PIGM, RNF166, TPD52, CD96, ZNF688, PLA2G1B, SLC13A5, TMEM38A, DIPK1B, ARRDC2, APOC1, OSGEP, SMYD3, GALM, FYN, CES3, FOXA3, C2orf15, SOX2, HSD17B11, RRAGD, PREX1, CC2D2A, ZNF182, MEI1, CD48, VAV1, KLHL32, CHST6, C2CD5, ZNF239, ZNF320, TG, TRIL, PPM1B, RCC1L, SPATA6, DMRT2, RGL4, MYLIP, NBEA, GSTM2, PFN2, LIMS2, CXCR4, TSHZ1, KLHL24, GSTA2, NPY1R, ATP5MC2, IGFALS, NCKAP1L, AIFM2, FOXG1, DPEP1, F8, ZNF22, ADH1B, ZSCAN30, MAN1C1, COA3, DALRD3, PKNOX2, ZNF583, FMN2, FGFBP2, PRKAG2, ARHGAP19, PDE5A, KIAA1755, PIP4P2, PBXIP1, COX19, PPM1N, ZNF429, ARHGEF19, DEPDC5, OSR1, RHPN1, EPB41L1, ARK2C, SOBP, MIEN1, PTGIS, DPYSL4, CLEC3B, FAM222A, CHIC1, FAM107B, ZDHHC2, RNF175, PPP2R3B, TESMIN, CSRNP2, GP1BA, PTMA, PRDM13, C3, ZSCAN18, AGFG2, SPTBN4, GLOD5, UBASH3A, DRC10, KIF5C, EDA, EPHX4, TMEM220, CLDN5, VIM, DNAJC30, BCL3, LIFR, MRPL34, LZTFL1, CD1D, CPE, TTC14, RADIL, CALCA, TMSB15B, MLF1, RITA1, ATRAID, FBXL7, ARMCX3, FAXDC2, DDX11, NTRK2, NRL, ZNF14, FAM110B, LRRC75A, FAM3B, POGK, MDC1, TMEM25, JAM3, SPOCK2, ZNF682, GORAB, LBR, BTK, SKAP1, SELENOM, CD99L2, MUC20, AKAP19, ZDHHC17, RAD54L, PHC3, CD79A, MYO15A, BCL11A, LHFPL1, TCEA3, ZC3H4, LHX6, CYP4F12, NSD2, SDR39U1, DCAKD, LOXL4, ABCB1, NLGN1, RPIA, SALL2, CHTF18, RENBP, ZNF331, GIPC2, TMEM42, ZNF579, POLRMT, LMO4, B9D2, EIF1B, PODN, ILF2, CYB5A, MITF, COLEC12, ERMN, SIT1, ZNF226, HAUS4, ANGPTL1, GAA, NBR1, SLCO4C1, FAM117A, NAGLU, RAB3C, STAP1, PPM1D, CELF6, PMEL, GABRA5, SPAG8, C1orf35, ZC3H6, GAS2, BNIP3L, SFXN2, DYDC2, ENO3, ZSWIM5, FGF13, CX3CL1, MAGED4B, HLTF, PCDHB3, ZAP70, MAP1S, RYR2, NKX3-2, TMSB15A, DIPK2A, DPYSL3, APBB1, ZCCHC14, NECTIN3, KANSL1, PARP16, RHBDD3, PRAM1, SYNPO2, SMPDL3B, PRKAA2, TMEM121B, CD37, APOD, KCNJ16, FGF18, ZNF518A, ABI3BP, STXBP4, CARF, VEZF1, HCLS1, SLC25A36, MCM7, TOR3A, GALNT12, TMEM150C, SORCS1, PGCKA1, PLEKHG6, STAG3, SNAPIN, ZNF347, CARD8, LRFN5, UBE2T, ENPP4, CBX1, ZNF519, MLYCD, ARFGEF3, ZNF681, AMPD2, PCOLCE2, C17orf58, DNALI1, POTEE, ECHDC2, C1QTNF4, ANK2, MANSC1, AMT, RGMA, CACNB2, SNED1, IQSEC2, CUL7, NRXN3, P2RY8, SCARA3, ANKRD36, RARRES2, INTS10, POR, BAHD1, CFAP36, HS3ST4, ZNF529, RSPH14, ZNF397, HIGD2A, SLC25A41, PLPP1, DDAH1, KCNJ10, USP51, ALDH1L1, MEX3B, CD52, EML4, SLC12A9, TRAT1, SLC27A6, MMEL1, NOP53, PDLIM3, ZNF880, BHMT2, E2F5, PLSCR4, SLC47A1, SPAG5, MPND, ARHGEF6, ZNF132, BMI1, PHGDH, CLK2, DNAH14, RIPPLY3, PNCK, ENPP2, NPDC1, COL4A4, ADARB2, SLC9A9, FAM161A, TMEM63A, NSUN7, ERLEC1, DOK6, GNG7, CDON, BICRAL, CYP26A1, SPTB, SV2B, TMEM120A, FGF12, PHC1, PIK3CG, BHLHE41, SIGIRR, SLIT3, KLHL23, RASL11A, IQCN, ZKSCAN5, NGLY1, MYO5C, CMTM7, AP3M2, ADAMTSL3, SORBS2, SPAG4, HNRNPA3, ARID4B, SYNGR1, COL11A2, NPRL2, CUEDC2, ANAPC11, ZNF420, SEL1L3, PRUNE2, ADRA2A, CD19, TERF1, CD302, PLPP5, PLA2G4C, IFFO1, TENT5C, EPHX2, CDH19, ATP6V1B1, SPOP, CHRDL1, TYW1B, DMRT3, XBP1, CCP110, UNC119, SLC26A1, THY1, MTCL3, LINGO1, TMEM255A, REPIN1, FAR2, PPP1R1B, RMI2, CCPG1, UBALD2, CD83, FILIP1, SMIM19, CT45A1, LRRN1, PPP1R16B, CCDC117, BRD8, MPPED1, TNFRSF14, TRIB2, TCN2, PHF21A, ALPL, C20orf96, SOD3, RAB34, SIVA1, ZNF629, ZNF500, SYDE2, FXYD6, FBXL14, ZNF44, PCDHB16, MAP1B
